Paper: PMC11651183
Gene lists read by software from the paper's tables and supplementary files (Rummagene). Names were converted to human gene symbols, whatever the organism studied; row order is not kept.

Column: ACN3-11-3054.nxml-Table_1-Gene
Genes (6): ATXN2 C9orf72 CHCHD10 FUS SOD1 STMN2
